Paper: PMC7855118
Source: Rummagene, which extracts columns of genes from supplementary tables. Genes are given as human symbols even where the study used another organism, and not in the table's order.

Column: v1.xml-Table_1-Gene_Symbola
Genes (25): AK7, AQP1, CASKIN2, CAVIN4, CCDC39, CDK5, CYP26B1, DBT, DOP1B, FAM169A, GGCT, HTRA2, IGFBP7, ITM2C, L2HGDH, MST1R, OAZ2, OSBPL3, PDIA6, POSTN, PRC1, PRDX3, SLC25A15, SULT2B1, TNNI2

Column: v1.xml-Table_3-Gene_Symbola
Genes (7): CAVIN4, CDK5, HTRA2, IGFBP7, ITM2C, SULT2B1, TNNI2
